Paper: PMC10107240 (part 4 of 8)
Gene lists read by software from the paper's tables and supplementary files (Rummagene). Names were converted to human gene symbols, whatever the organism studied; row order is not kept.

Column: JMV-95-0-s001.xlsx-Table_S2-Unnamed_20
Caption: from patients with COVID‐19, published between December 2019 and January 2021 (Supporting Information: Table **Si**)  Supporting information  Click here for additional data file
Genes (2003): A3GALT2, A4GALT, ABCA1, ABCA10, ABCA13, ABCA5, ABCB10, ABCC2, ABHD12B, ABHD13, ABHD17C, ABHD18, ABHD2, ABHD3, ABL2, ACAP2, ACER2, ACER3, ACKR4, ACOD1, ACOX2, ACP3, ACSL1, ACSL3, ACSL4, ACSS3, ACTR2, ACTR3, ACVR1B, ADAM10, ADAM17, ADAM19, ADAM20, ADAM32, ADAM9, ADAMTS2, ADAMTS7, ADCY10, ADCY3, ADD3, ADGRB3, ADGRE1, ADGRE2, ADGRG3, ADM, ADORA2A, ADORA2B, AFDN, AFF1, AFF2, AFF4, AGFG1, AGL, AGO2, AGO4, AGTPBP1, AHCTF1, AHR, AIG1, AIM2, AK4, AK9, AKAP10, AKAP13, ALCAM, ALDH1A2, ALDH1L2, ALG10, ALG10B, ALOX5, ALOX5AP, ALPK1, ALPL, AMN1, AMOTL1, AMPD3, AMPH, ANKRD12, ANKRD22, ANKRD28, ANKRD33B, ANKRD34B, ANKRD50, ANKRD55, ANKS1A, ANLN, ANO10, ANO5, ANOS1, ANTXR2, ANXA1, ANXA3, AP1AR, AP3B2, AP5B1, APAF1, APBB1IP, APBB2, APC, APH1B, APMAP, APOBEC2, APOBEC3A, APPL2, AQP9, ARAP2, ARB2A, AREG, ARFGEF1, ARFGEF3, ARG1, ARHGAP11A, ARHGAP12, ARHGAP24, ARHGAP26, ARHGAP29, ARHGEF17, ARHGEF40, ARID3A, ARID4A, ARID4B, ARID5B, ARK2N, ARL11, ARL13B, ARL5B, ARL6IP6, ARL8A, ARMC12, ARMC2, ARMH2, ARPC5, ARRDC4, AS3MT, ASAP1, ASB7, ASH1L, ASPG, ASPH, ASPM, ASXL2, ATAD2B, ATE1, ATF2, ATF6, ATP11A, ATP11B, ATP11C, ATP13A3, ATP1A4, ATP2B4, ATP2C2, ATP6V1A, ATP6V1C1, ATP7A, ATP8A1, ATP8B4, ATP9A, ATRX, ATXN1, ATXN1L, ATXN7, AVL9, AZI2, AZIN1, B3GALNT1, B3GALNT2, B3GNT2, B3GNT5, B4GALT4, B4GALT5, B4GALT6, BACH1, BAG4, BARD1, BASP1, BAZ1A, BAZ2B, BBS10, BCAT1, BCL2A1, BCL2L15, BCL2L2, BCL6, BCORL1, BDP1, BIRC2, BIRC6, BLOC1S6, BLTP1, BLTP3B, BLZF1, BMAL2, BMP2, BMPR2, BMX, BNIP2, BOD1L1, BPI, BRAF, BRCA2, BROX, BRWD3, BST1, BTAF1, BTBD19, BTBD3, BTBD7, BTNL3, C18orf54, C1GALT1, C1GALT1C1, C1QA, C1QB, C1QC, C1RL, C1orf226, C2orf69, C3AR1, C4BPA, C5orf15, C5orf24, C6orf120, C6orf163, C7orf25, C8orf88, C9orf152, C9orf72, CA1, CA4, CAB39, CACNA1E, CACUL1, CALCRL, CAMKK2, CAMSAP3, CAPN13, CAPNS2, CAPZA2, CARD6, CARD8, CARF, CASP5, CAST, CBL, CBS, CCDC112, CCDC126, CCDC144A, CCDC17, CCDC18, CCDC186, CCDC30, CCDC47, CCDC62, CCDC71L, CCDC73, CCDC82, CCDC88A, CCIN, CCNA1, CCNE2, CCNG2, CCNJL, CCNL1, CCNT2, CCP110, CCPG1, CCR1, CCR2, CCSAP, CCZ1, CD163, CD163L1, CD164, CD177, CD24, CD274, CD276, CD300LD, CD55, CD58, CD59, CD63, CD82, CD93, CDADC1, CDC40, CDC42BPA, CDC42EP3, CDC50A, CDH26, CDH5, CDHR2, CDK14, CDK17, CDK19, CDKL5, CDKN2B, CDKN2C, CDYL2, CEACAM1, CEACAM4, CEACAM8, CEBPB, CEBPD, CEBPZOS, CECR2, CEMIP2, CENPE, CEP135, CEP170, CEP295NL, CEP350, CEP44, CEP85L, CEP97, CEPT1, CERT1, CFAP251, CFAP58, CFAP97D1, CFLAR, CGAS, CGGBP1, CHD1, CHD7, CHD9, CHIT1, CHM, CHML, CHMP4C, CHORDC1, CHPT1, CHRFAM7A, CHRNA7, CHST15, CHSY1, CHUK, CKAP4, CKLF, CKLF-CMTM1, CLASP2, CLCN3, CLDN12, CLEC12B, CLEC4D, CLEC4E, CLEC5A, CLEC6A, CLIC4, CLINT1, CLIP1, CLK1, CLK4, CLTC, CMBL, CMTM1, CMTM4, CMTM6, CMYA5, CNEP1R1, CNGA4, CNIH4, CNR1, CNTF, CNTLN, CNTNAP3, CNTNAP3B, COL10A1, COL17A1, COL23A1, COL24A1, COL4A1, COL7A1, COQ10B, CORIN, CORO2A, COX6B2, CPD, CPE, CPEB2, CPEB3, CPEB4, CPNE3, CPNE4, CPNE8, CPXM2, CR1, CR1L, CRACD, CREB3L1, CREB5, CREBRF, CRISP2, CRISP3, CRK, CSF2RB, CSF3R, CSGALNACT1, CSGALNACT2, CSNK1A1L, CSNK1G1, CSNK1G3, CST7, CTBS, CTTNBP2, CTTNBP2NL, CUL5, CXCL16, CXCL2, CYB5R4, CYBB, CYBRD1, CYP1A1, CYP1B1, CYP26C1, CYP4F2, CYP51A1, CYSTM1, CYYR1, DAAM2, DACH1, DCAF4L1, DCP2, DCPH1, DCTN4, DDAH2, DDIAS, DDX3X, DDX60L, DENND10, DENND1B, DENND2C, DENND3, DENND5A, DEPDC1, DEPDC1B, DEPDC4, DGAT2, DGKH, DGKI, DHRS13, DHRS9, DICER1, DIP2B, DIPK2A, DISC1, DLC1, DMTF1, DMXL1, DMXL2, DNA2, DNAH10, DNAH17, DNAH7, DNAJB14, DNAJB4, DNAJC13, DNAJC25, DNAJC27, DNAJC3, DOC2B, DOCK1, DOCK11, DOCK4, DOCK5, DOCK8, DOK3, DPY19L1, DPY19L3, DPYD, DPYSL3, DRAM1, DRC8, DSC2, DSE, DUSP1, DUSP3, DYNC1LI2, DYNLT5, DYRK1A, DYSF, DYTN, E2F2, E2F3, EAF2, EBLN2, ECE1, ECHDC3, ECT2, EDEM3, EDN1, EDNRB, EEA1, EEIG2, EFNA1, EFR3A, EFR3B, EGLN1, EGR3, EIF4E3, EIF4G3, ELL2, ELMO2, ELMOD2, EMB, EMC2, EMILIN1, EMILIN2, EML6, EMSY, ENPP4, ENTPD1, ENTPD7, EOGT, EP300, EPAS1, EPG5, EPS15, EPS8, ERBIN, ERCC6L2, EREG, ERFE, ERG, ERI1, ERI2, ERLIN1, ERLIN2, ERO1B, ETNK1, ETS2, ETV5, EVI5, EXOC5, EXOC6, EXOC8, EXOSC4, EXT1, F2, F3, F5, F8, FAM110B, FAM114A1, FAM124A, FAM13B, FAM151B, FAM171B, FAM194C, FAM199X, FAM20A, FAM217B, FAM228A, FAM228B, FAM241A, FAM53C, FAM76B, FAM89A, FAM8A1, FAM91A1, FAR1, FAR2, FASTKD3, FBN1, FBN2, FBXL13, FBXL17, FBXL3, FBXL4, FBXL5, FBXO11, FBXO28, FBXO30, FBXO33, FBXO34, FBXO38, FBXO9, FBXW7, FCAR, FCER1G, FCGR1A, FCGR2A, FCHO2, FCRL1, FEM1C, FERMT2, FES, FFAR2, FFAR3, FGD4, FGF11, FGF13, FGF8, FGFR1OP2, FGFR3, FGR, FHDC1, FHIP1A, FHIP1B, FHIP2A, FKBP5, FKBP9, FLACC1, FLOT1, FLOT2, FLT3, FLVCR2, FMN1, FMNL2, FMR1, FNBP1L, FNDC3A, FNDC3B, FNDC7, FNIP1, FNIP2, FOLR3, FOS, FOSL1, FOSL2, FOXC1, FOXN2, FOXO3, FPGT, FPR1, FPR2, FRMD4B, FRRS1, FRS2, FSD1L, FURIN, FUT4, FUT7, FYB1, FZD1, FZD5, G0S2, G2E3, GAB1, GABPA, GABRR2, GADD45A, GALC, GALNT1, GALNT14, GALNT3, GALNT4, GALNT7, GAN, GAPVD1, GAS2L3, GAS7, GASK1B, GBA1, GBE1, GCA, GCLM, GCNA, GCNT1, GDAP2, GDF15, GGN, GGT1, GJB6, GK, GK5, GLDN, GLT1D1, GM2A, GMFB, GNA13, GNAI1, GNAI3, GNAQ, GNB4, GNG10, GNS, GOLGA8H, GOLGA8K, GOLGA8M, GOLGA8N, GOLGA8O, GOLGA8R, GOLM2, GPAT3, GPATCH2L, GPCPD1, GPER1, GPR141, GPR160, GPR27, GPR42, GPR75, GPR84, GPSM2, GRAMD1A, GRB10, GRHL1, GRINA, GRPR, GSDMC, GSK3B, GTF2A1, GTF2H2, GTF2H2C, GUCY1B1, GXYLT1, GYG1, GYPA, H1-3, H1-4, H1-6, H2AC13, H2BC18, H2BC21, H2BC4, H2BC7, H3C12, H3C13, H3C8, H4C12, H4C3, H4C4, HACE1, HAMP, HAPSTR1, HAUS4, HBEGF, HCK, HDAC4, HDIP1, HEATR5A, HECTD2, HECW2, HELZ, HEPACAM2, HEPH, HERC3, HERC4, HGF, HHEX, HIF1A, HIGD1A, HIP1, HIPK1, HIPK2, HIPK3, HIVEP1, HK2, HK3, HMCN1, HMGB2, HMGCR, HOOK3, HORMAD1, HOXB9, HP, HPD, HPGD, HPN, HRH2, HS3ST3B1, HSD17B13, HSD3B7, HSDL2, HSPA13, HSPA1A, HSPA1B, HSPA4L, HTRA1, HTRA4, HYAL1, HYCC2, ICAM5, ID1, IDI1, IDNK, IFNAR1, IFNGR1, IFNGR2, IFRD1, IFT70A, IGF1R, IGF2BP3, IGF2R, IGFBP2, IGSF3, IL10, IL10RB, IL13RA1, IL17RA, IL18R1, IL18RAP, IL1R1, IL1R2, IL1RAP, IL27, IL33R, IL4R, IL6R, IL6ST, IMPA1, IMPA2, IMPG2, INHBA, INHBB, INO80D, INSC, INSIG2, INSL3, INSR, INTS2, INTS6, INTU, IPMK, IQGAP1, IQGAP3, IQSEC1, IRAG1, IRAK3, IRAK4, IREB2, IRF2BPL, IRS2, IRX3, ITCH, ITGA1, ITGA7, ITGA9, ITGAM, ITGAV, ITGAX, ITGB3, ITIH4, ITPKC, ITPR1, ITPR2, ITPRID2, ITSN1, ITSN2, IVNS1ABP, JAG1, JAK2, JAK3, JCAD, JKAMP, JMJD1C, JRKL, JUNB, KANSL1L, KAT6A, KATNBL1, KBTBD2, KBTBD6, KBTBD7, KBTBD8, KCNE1, KCNE5, KCNG2, KCNJ15, KCNJ2, KCNK13, KCNK5, KCNMA1, KCTD12, KCTD3, KCTD9, KDM1B, KDM3B, KDM6A, KDM7A, KIAA0232, KIAA0825, KIAA1958, KIDINS220, KIF13A, KIF14, KIF1B, KIF27, KIF3C, KIF5B, KIRREL2, KL, KLF14, KLF5, KLF6, KLF7, KLF9, KLHL11, KLHL15, KLHL2, KLHL28, KLHL5, KLHL8, KLHL9, KLLN, KMT2C, KMT2D, KRABD2, KRAS, KREMEN1, LACC1, LAMB3, LAMC1, LAMP2, LAMTOR5, LATS1, LATS2, LBR, LCN2, LCOR, LCP1, LDHA, LDLR, LDLRAD3, LEMD3, LEPR, LGALS8, LGALSL, LGR4, LHFPL5, LHFPL6, LHX4, LIG4, LILRA5, LILRA6, LILRB3, LILRB5, LIMCH1, LIMK2, LIN54, LIN7A, LINGO3, LIPN, LMBR1, LMBRD2, LMNB1, LMTK1, LMTK2, LNPEP, LNPK, LOC102723475, LOC102724334, LOC102724594, LONRF1, LONRF3, LOXHD1, LOXL1, LPCAT2, LPGAT1, LPL, LRG1, LRP10, LRP12, LRP6, LRPAP1, LRRC75B, LRRFIP2, LRRK2, LRRN1, LRRTM2, LSMEM1, LTA4H, LTB4R, LTBP1, LTF, LTN1, LY6G6C, LY96, LYN, LYPLA1, LYSMD3, LYST, LYVE1, MAB21L3, MACF1, MACIR, MAFB, MAFG, MAGI2, MAK, MAML3, MAN1A1, MAN2A2, MANEA, MANSC1, MAOA, MAP10, MAP1B, MAP2, MAP2K6, MAP3K1, MAP3K2, MAP3K20, MAP3K5, MAP3K8, MAP4K4, MAPK1, MAPK10, MAPK14, MAPK6, MARCHF1, MARCHF5, MARCHF6, MARCHF7, MARCKS, MAST4, MATCAP2, MATR3, MBNL1, MBOAT1, MBOAT2, MBTD1, MCEMP1, MCF2, MCL1, MCTP1, MCTP2, ME1, MECOM, MED12, MED12L, MED13, MED13L, MED23, MEF2A, MEGF9, MEIS3, MERTK, METTL9, MEX3B, MFAP3, MFAP4, MFSD1, MGAM, MGAM2, MIA2, MIB1, MIER1, MIER3, MILR1, MINDY2, MINDY3, MISFA, MITF, MKLN1, MKNK1, MLKL, MLLT1, MLXIPL, MMP1, MMP14, MMP19, MMP2, MMP21, MMP25, MMP8, MMP9, MMRN1, MOB1B, MOB4, MOSPD2, MPO, MPP7, MR1, MRC1, MREG, MROH6, MS4A4A, MSH4, MSL1, MSL3, MSR1, MSRA, MSRB3, MTARC1, MTARC2, MTF1, MTHFD2, MTHFS, MTMR1, MTMR10, MTMR3, MTMR4, MTMR6, MTPN, MTRR, MXD1, MXD3, MXI1, MYBPC3, MYLK3, MYO10, MYSM1, N4BP2, NAB1, NABP1, NAIP, NAMPT, NAPB, NATD1, NAV2, NBEAL1, NBEAL2, NCEH1, NCKAP1, NCOA1, NCOA2, NCOA3, NCSTN, NDEL1, NDST2, NDUFAF7, NEBL, NECAB1, NECTIN2, NEDD4, NEIL3, NEK5, NEK6, NEK7, NF1, NFASC, NFAT5, NFE2, NFIL3, NFKBIA, NFKBIZ, NFXL1, NHEJ1, NIBAN1, NID2, NIM1K, NIN, NIPBL, NLK, NLRC4, NLRP12, NME8, NMNAT2, NOCT, NOL3, NOS1AP, NOTCH2, NOTCH2NLA, NOTCH3, NOXRED1, NPHP3, NPTN, NQO2, NR2C2, NR2E1, NR3C1, NRAS, NRDC, NRIP1, NRN1, NSG2, NSUN3, NSUN7, NT5C2, NT5DC3, NTNG2, NTRK3, NTSR1, NUDT4, NUFIP2, NUMB, NUP153, NUP210L, NUP58, NUS1, NUTM2E, NXF3, NXNL2, NXT2, OAT, OCLN, OCRL, OIT3, OLAH, OLFM4, OLFML2A, OLR1, OMG, OOEP, OPLAH, ORM1, ORM2, OSBPL11, OSBPL1A, OSBPL8, OSCAR, OSM, OSTM1, OTOA, OTUD1, OTUD6B, OTULINL, OXR1, P2RX1, P2RY1, P2RY13, P2RY4, P4HA2, PACSIN2, PADI2, PADI4, PAG1, PAM, PAN3, PANK3, PAPSS2, PAQR5, PARD6B, PCDHGA12, PCGF3, PCMTD1, PCNX1, PCNX4, PCOLCE2, PDCD1LG2, PDE4C, PDE4D, PDE5A, PDGFC, PDK4, PDP1, PDPK1, PDSS1, PDZD8, PEAK1, PEAK3, PECR, PELI1, PELI2, PER1, PFKFB2, PFKFB3, PFKFB4, PGD, PGLYRP1, PGLYRP2, PGLYRP4, PGM2, PGM2L1, PGS1, PHACTR2, PHACTR3, PHC2, PHC3, PHF20L1, PHF21A, PHF6, PHIP, PHLPP1, PHTF1, PHTF2, PI4K2B, PICALM, PIGA, PIK3AP1, PIK3C2A, PIK3CA, PIK3CB, PIK3CG, PIKFYVE, PIWIL4, PJA2, PKD1L3, PKHD1L1, PKN2, PKP2, PLA2G4A, PLAC8, PLAG1, PLAGL1, PLB1, PLBD1, PLCL1, PLD1, PLEKHF2, PLEKHG1, PLEKHM3, PLGLB2, PLIN3, PLIN4, PLIN5, PLOD2, PLP2, PLPP3, PLSCR1, PLSCR2, PLSCR4, PLXNB3, PLXNC1, PM20D2, PNPLA1, POC1B, POLI, POLK, POLQ, POMK, POR, POU5F1, POU5F2, PPARG, PPIP5K2, PPM1A, PPM1B, PPP1CB, PPP1R12A, PPP1R15B, PPP1R3B, PPP1R3D, PPP3CA, PPP4R1, PPP4R2, PRDM10, PRDM5, PRDM7, PREX1, PRKAA1, PRKAR1A, PRKAR2B, PRKCD, PRL, PROK2, PROM1, PROS1, PRR16, PRRG1, PRSS27, PRSS8, PRUNE2, PSMA6, PSTPIP2, PTAR1, PTBP2, PTBP3, PTEN, PTGER3, PTGFR, PTGR1, PTGS2, PTH2R, PTP4A1, PTPN12, PTPN14, PTPN2, PTPN22, PTPRC, PTPRE, PTPRJ, PTX3, PUM2, PUS10, PUS7L, PXK, PXT1, PXYLP1, PYGL, QKI, QPCT, QSOX1, QTMAN, RAB11FIP2, RAB12, RAB13, RAB19, RAB1A, RAB20, RAB21, RAB27A, RAB31, RAB32, RAB33B, RAB39A, RAB3GAP2, RAB3IL1, RAB43, RAB8B, RABGEF1, RAD23B, RALB, RALGAPA2, RANBP6, RAP2A, RAP2C, RAPGEF2, RAPGEF4, RASA1, RASA2, RASAL2, RASGRP4, RASSF2, RB1, RB1CC1, RBM12B, RBM44, RBM47, RBMS1, RBMXL1, RBPJ, RC3H1, RCHY1, RCOR1, RCVRN, RDH5, RDX, REEP1, REEP3, REL, RELCH, RELL1, REPS2, RESF1, RETN, RFK, RFX2, RFX3, RGL1, RGL4, RGPD3, RGPD5, RGS11, RGS18, RHOT1, RHOU, RIC1, RICTOR, RIF1, RIOK3, RIPOR2, RIT1, RLF, RLIM, RLN3, RMI1, RNASEL, RNF10, RNF11, RNF111, RNF13, RNF141, RNF144B, RNF145, RNF146, RNF149, RNF152, RNF19A, RNF217, RNF24, RNFT1, RO60, ROCK1, ROCK2, ROM1, ROPN1L, RP1L1, RP2, RPA4, RPS6KA3, RREB1, RRM2B, RSBN1, RSPH9, RTN3, RTN4, RUMY4, RWDD3, RYBP, RYR2, S100A12, S100A8, S100A9, S100P, SAG, SAMD15, SAMD8, SAMSN1, SAMTOR, SANBR, SAP30, SAR1B, SAT1, SATB2, SBF2, SBNO1, SBNO2, SCAI, SCAMP1, SCML2, SCN2B, SCN5A, SCN8A, SCN9A, SCPEP1, SCRG1, SCUBE1, SCYL2, SDCBP, SDHAF3, SEC16A, SEC23A, SEC24A, SECISBP2L, SEL1L, SEMA3C, SEMA4A, SEMA6B, SENP7, SERINC1, SERINC2, SERPINA1, SERPINB1, SERPINB10, SERPINB2, SERPINC1, SERPINI2, SESTD1, SETD5, SETD7, SEZ6, SF3B1, SFRP1, SFT2D1, SFT2D2, SGMS2, SGPP1, SGTB, SH2D4A, SH2D4B, SH3GLB1, SH3PXD2B, SH3RF1, SHOC2, SHOX2, SHPRH, SHROOM2, SHROOM4, SIAH1, SIAH2, SIGLEC11, SIGLEC12, SIGLEC9, SIGLECL1, SIPA1L2, SIRPA, SIRPD, SKAP2, SKIL, SLA, SLC11A1, SLC12A6, SLC12A9, SLC15A2, SLC16A3, SLC16A4, SLC16A6, SLC16A7, SLC17A5, SLC19A2, SLC1A3, SLC22A13, SLC22A14, SLC22A15, SLC22A16, SLC22A4, SLC23A3, SLC25A24, SLC25A37, SLC25A40, SLC26A2, SLC26A8, SLC28A3, SLC2A14, SLC2A3, SLC30A1, SLC30A7, SLC31A2, SLC35A5, SLC35F5, SLC36A1, SLC36A4, SLC37A3, SLC38A2, SLC39A8, SLC40A1, SLC44A3, SLC49A4, SLC4A9, SLC51A, SLC67A2, SLC6A6, SLC71A1, SLC71A2, SLC7A11, SLC8A1, SLC9A6, SLC9A8, SLC9D1, SLCO2B1, SLCO4A1, SLCO4C1, SLF1, SLFN12, SLFN14, SLK, SLMAP, SLX4IP, SMAD1, SMAD5, SMG1, SMIM10, SMIM13, SMPDL3A, SNAP23, SNTB2, SNX10, SNX13, SNX14, SNX16, SNX18, SNX27, SNX3, SOAT1, SOCS3, SOCS5, SOCS6, SORL1, SORT1, SOS2, SOWAHC, SP100, SP110, SP3, SPAST, SPATA1, SPATA13, SPATC1, SPDYA, SPDYE4, SPG11, SPINK8, SPOPL, SPPL2A, SPRED2, SPRY1, SPRY2, SPRY3, SPTB, SPTLC1, SPTLC2, SPTSSA, SQOR, SRGAP1, SRGAP2B, SRGN, SRPK1, SSH1, SSH2, ST20-MTHFS, ST3GAL4, ST6GALNAC3, ST8SIA4, STAG1, STAG2, STAM2, STARD13, STARD4, STAT3, STAT5B, STBD1, STEAP3, STEAP4, STIMATE, STK17B, STK3, STK31, STK38L, STOM, STPG4, STRADA, STRN, STRN3, STS, STX11, STX3, STX7, STXBP2, STXBP3, STXBP5, SUCNR1, SUCO, SULT1B1, SUMO4, SUSD6, SUZ12, SVIL, SYCP2, SYN2, SYNC, SYNE1, SYNJ1, TAB2, TAB3, TACSTD2, TAF1L, TAFA2, TANC1, TANC2, TANK, TAOK1, TARM1, TAS2R14, TAS2R31, TAS2R60, TASOR, TBC1D12, TBC1D14, TBC1D23, TBC1D3D, TBC1D3E, TBC1D8, TBC1D8B, TBL1XR1, TCAIM, TCF7L2, TCN1, TCP11L2, TDRD9, TEAD3, TEC, TECPR2, TENM1, TENT2, TENT4B, TET2, TET3, TEX2, TFCP2L1, TFEC, TFF3, TFPI, TFRC, TG, TGFA, TGFBR1, THAP5, THBS1, THRB, THSD7A, TICAM2, TIFA, TIMP2, TIPARP, TLCD4, TLE4, TLR1, TLR10, TLR2, TLR4, TLR5, TLR6, TLR8, TM6SF1, TM9SF2, TMBIM4, TMED5, TMED7, TMED8, TMEM119, TMEM130, TMEM144, TMEM165, TMEM167A, TMEM168, TMEM170B, TMEM185B, TMEM236, TMEM255B, TMEM260, TMEM272, TMEM33, TMEM38B, TMEM45A, TMEM52B, TMEM64, TMEM65, TMEM87B, TMEM88, TMEM92, TMF1, TMIGD3, TMLHE, TMOD3, TMPPE, TMT1B, TMTC1, TMTC2, TMTC3, TMX3, TMX4, TNFAIP3, TNFAIP6, TNFSF13B, TNFSF4, TNPO1, TNRC6B, TOR1AIP1, TP53I11, TP53I3, TP53INP1, TPK1, TPST1, TRAPPC10, TRAPPC13, TRAPPC5, TRAPPC8, TRDMT1, TREML4, TRIB1, TRIM22, TRIM23, TRIM25, TRIM34, TRIM36, TRIM58, TRIM6, TRIM71, TRIM9, TRIP12, TRIQK, TRMT1L, TRMT9B, TRPM2, TRPM6, TRPS1, TSC22D2, TSHZ3, TSNAX, TSPAN2, TSPO, TSSK4, TTBK2, TTC32, TTC33, TTLL7, TUBB2A, TUBB8, TUT7, TVP23B, TWF1, TWIST2, TWSG1, TXNDC2, TXNRD1, TYW5, UACA, UBA6, UBAP1, UBE2D1, UBE2D3, UBE2F, UBE2J1, UBE2W, UBE4A, UBL3, UBR1, UBR3, UBR5, UBTD2, UBXN2B, UBXN4, UEVLD, UGCG, UGGT2, UHMK1, UNC5A, UPB1, UPP1, USB1, USF3, USP15, USP32, USP38, USP53, USP6, USP6NL, USP9X, VAV3, VCAN, VCPIP1, VCPKMT, VEGFA, VEZF1, VLDLR, VNN1, VNN2, VPS13B, VPS13C, VPS4B, VPS54, VPS9D1, VSIG4, WASF1, WASHC4, WASL, WDFY3, WDR17, WDR26, WDR35, WDR37, WDR44, WDR47, WIPI1, WNK1, WSB1, WWC2, XCR1, XIAP, XPO6, XRCC4, XRN1, YOD1, YTHDC2, YTHDF3, ZBED6, ZBTB11, ZBTB16, ZBTB18, ZBTB26, ZBTB34, ZBTB37, ZBTB41, ZC3H11A, ZC3H11B, ZC3H12C, ZC3H7A, ZC3HAV1L, ZCWPW2, ZDHHC17, ZDHHC19, ZDHHC20, ZEB2, ZFC3H1, ZFP36, ZFP36L1, ZFP69B, ZFP92, ZFX, ZFYVE16, ZKSCAN7, ZMYM2, ZMYM5, ZNF100, ZNF106, ZNF117, ZNF12, ZNF217, ZNF230, ZNF236, ZNF25, ZNF254, ZNF267, ZNF281, ZNF292, ZNF322, ZNF354A, ZNF366, ZNF429, ZNF438, ZNF443, ZNF449, ZNF460, ZNF471, ZNF484, ZNF486, ZNF493, ZNF516, ZNF518A, ZNF594, ZNF608, ZNF638, ZNF654, ZNF658, ZNF660, ZNF699, ZNF718, ZNF724, ZNF770, ZNF772, ZNF780A, ZNF799, ZNF804A, ZNF81, ZNF852, ZSCAN30, ZSWIM6, ZYG11B

Column: JMV-95-0-s001.xlsx-Table_S2-Unnamed_22
Caption: from patients with COVID‐19, published between December 2019 and January 2021 (Supporting Information: Table **Si**)  Supporting information  Click here for additional data file
Genes (217): A2M, ABCC6, ACKR1, ACO1, ADAMTS5, ADK, ALOXE3, ALPL, APCDD1, AQP10, ASF1B, ATP5ME, BAIAP3, BCAM, BEND7, BEX2, BEX5, BMERB1, BRICD5, C12orf57, C21orf58, CA4, CABP5, CACNA1F, CAPN13, CCDC167, CCL5, CD1C, CD1E, CD34, CD70, CDH2, CDHR1, CDR2L, CFAP68, CHRNE, CLC, CLEC9A, CLMB, CMTM2, CNFN, COL6A2, COLEC12, COXFA4, CPA3, CRIP1, CTXN1, CXCR3, CYP27A1, DBNDD1, DPEP3, DRC12, EIF3L, ELANE, EMID1, ENTPD2, ESPN, ESR2, ETNK2, EVC, EZHIP, FAM131B, FAM167B, FBLN7, FLT4, FNDC11, FSCN1, FXYD7, GCHFR, GGT5, GIPC3, GPR150, GPR19, GPX7, GRAMD1C, HEY1, HID1, HMGB3, HSD11B1L, IGF2, IGSF23, IQCC, ISL2, ITGB4, KAZN, KCNH2, KCNS1, KISS1R, KLHDC8A, KLRB1, LAIR2, LDHB, LEP, LMOD1, LOXL1, LSR, MADCAM1, MAP3K15, MISP3, MMP1, MMP23B, MMP9, MRC1, MRPL47, MUC20, MYO1D, MZT2A, MZT2B, NDUFS4, NDUFS5, NECAB2, NEURL1B, NHERF4, NKPD1, NME1, NPM2, NT5DC2, NUDT8, ORM1, OSBP2, OTX1, P3H3, P3H4, PABPN1L, PAK6, PARD6G, PCBP3, PCDHGB6, PCSK1N, PGBD5, PGLYRP1, PHF24, PHGDH, PHOSPHO1, PI16, PI3, PIF1, PIGX, PKN3, PLAAT5, PNMA6A, PNPLA4, PPT2, PRDX2, PRSS57, PRTN3, PTGES, PTP4A3, RAB36, RAB6B, RAP1GAP, RFLNB, RFPL2, RGL3, RGS9, RNFT2, RPGRIP1, RPH3A, RPL21, RPL22, RPL23, RPL3, RPL32, RPL39, RPL7, RPLP0, RPS14, RPS18, RPS20, RPS23, RPS25, RPS27, RPS27A, RPS29, RPS3A, RPS4X, RPS5, RSPH14, S100P, SAMD14, SAXO5, SCN4B, SDC2, SEMG1, SHISA7, SLC22A14, SLC24A3, SLC25A39, SLC34A1, SLC6A8, SLC7A10, SLPI, SMIM30, SNRPD2, SORCS3, SPATC1L, SPNS3, SPP1, SV2A, SYNPO, TESC, TGM3, TNFRSF13B, TNFRSF9, TNR, TOMM7, TPSD1, TSPEAR, UQCRQ, VSIG10, VSTM2L, VWF, WNK2, XCL2, ZDHHC15, ZNF219, ZWINT

Column: JMV-95-0-s001.xlsx-Table_S2-Unnamed_23
Caption: from patients with COVID‐19, published between December 2019 and January 2021 (Supporting Information: Table **Si**)  Supporting information  Click here for additional data file
Genes (556): ABCA1, ABTB2, ACOD1, ACOT9, ACSL4, ACVRL1, ADAMTSL4, ADAR, ADM, ADPRH, AFF1, AGRN, AIM2, ANKFY1, ANKRD22, ANO5, APOBEC3A, APOL1, APOL6, ARAP2, ARHGAP29, ARK2N, ARSB, ASPRV1, ATAD2B, ATF3, ATP8B4, ATXN7, AXL, AZI2, B3GNT5, BACH1, BATF2, BBX, BCL2L14, BLTP1, BLZF1, BMPR2, BNIP5, BRCA2, BST2, BTBD3, C1GALT1, C1QA, C1QB, C1QC, C2, C3AR1, C4orf33, C5, C7orf25, CA12, CACNA1A, CACNA1E, CALHM6, CAPNS2, CASP5, CCDC194, CCDC30, CCDC71L, CCL2, CCL8, CCNA1, CCR1, CCRL2, CD164, CD209, CD274, CD2AP, CD300E, CDHR5, CDK17, CDK18, CDKN1A, CDKN1C, CDKN2B, CEACAM1, CES1, CFAP58, CFAP97D1, CFB, CGAS, CHMP5, CHRNA7, CHSY1, CIBAR1, CIMAP1B, CKLF-CMTM1, CLDN23, CLEC1A, CLEC2B, CLEC4D, CLEC4F, CLEC6A, CMPK2, CMTM1, CMTR1, CNP, CPEB2, CPEB3, CPED1, CPNE8, CRYBG3, CSGALNACT2, CSNK1A1L, CSRNP1, CTSL, CXCL10, CYP26C1, CYP2J2, CYP51A1, CYSLTR1, DAPP1, DBF4B, DDX60, DDX60L, DHRS9, DHX58, DIP2B, DISC1, DMXL2, DNAH12, DOCK4, DRC8, DTX3L, DUSP5, DZIP1L, EIF2AK2, ELF1, ELOVL3, ENPP2, EOGT, EPB41L3, EPHB2, EPSTI1, ERICH3, ETV7, EXOC3L1, FAM151B, FAM20A, FAM241A, FAM8A1, FANCA, FAP, FAS, FBXO39, FBXO6, FCGR1A, FCGR2B, FFAR2, FFAR3, FGD2, FGD4, FGD6, FLVCR2, FMNL2, FMR1, FNDC3A, FNDC3B, FNIP2, FOSL1, FOXC1, FOXD4L1, FPR3, FRMD3, FRRS1, FUT4, FYB1, GALM, GALNT3, GBP1, GBP3, GBP4, GBP5, GBP6, GCH1, GCNT2, GIMAP8, GNB4, GPBAR1, GPD2, GPR141, GPR20, GPR42, GPRC5C, GRAMD1B, GRIN2D, GRIN3A, GSDMC, GTPBP2, GUCY1A1, H1-3, H1-4, H1-6, H2AC19, H2BC18, H2BC21, H2BC7, H3C13, H4C8, HEG1, HELZ2, HEPACAM2, HERC5, HERC6, HES4, HESX1, HGF, HINT3, HORMAD1, HSPA1B, HSPB9, IDO1, IDO2, IFI16, IFI27, IFI30, IFI35, IFI44, IFI44L, IFI6, IFIH1, IFIT1, IFIT2, IFIT3, IFIT5, IFITM1, IFITM3, IFT56, IGF2BP3, IL10, IL15, IL18R1, IL1RN, IL27, IL31RA, IL4I1, IRF5, IRF7, ISG15, ISG20, ITPRID2, JAK2, JMJD1C, JPH4, JUP, KANSL1L, KCND1, KCNJ10, KCNJ2, KCTD14, KCTD19, KDM1B, KIAA0319L, KIAA0825, KIAA1958, KIF26B, KLF5, KLHDC7B, LAMP3, LAP3, LCOR, LDLR, LGALS3BP, LGALS9, LHFPL2, LIF, LILRB1, LILRB4, LILRB5, LMNB1, LMO2, LRRN1, LY6E, LY96, LYSMD2, MAB21L3, MAFB, MAJIN, MAP2K6, MAP3K1, MARCHF1, MARCKS, MASTL, MATCAP1, MDK, MED12L, MEF2A, MERTK, MGAM2, MICB, MLXIPL, MMP19, MOV10, MRAS, MS4A4A, MS4A7, MSR1, MT2A, MX1, MX2, MXD1, MYMX, MYO10, MYOF, NAB1, NAIP, NBN, NCOA2, NCOA7, NEXN, NFAT5, NFKBIZ, NHSL1, NID1, NMI, NOS1AP, NR4A1, NRIP1, NRN1, NT5C3A, NTNG2, NUB1, OAS1, OAS2, OAS3, OASL, OR52K2, OSM, OTOA, OTOF, P2RX7, P2RY14, P2RY6, PABIR3, PAG1, PARP10, PARP11, PARP12, PARP14, PARP9, PATL1, PDCD1LG2, PFKFB2, PGAP1, PHACTR2, PHF11, PI4K2B, PIK3AP1, PIWIL4, PKD2L1, PKN2, PLA2G4C, PLAC8, PLAGL1, PLEKHH1, PLSCR1, PLSCR2, PLSCR4, PMAIP1, PML, PNPT1, POLK, PPARGC1B, PPM1K, PRDM5, PRKCE, PRLR, PRRG4, PSTPIP2, PTP4A1, PTPRO, PTPRU, PTX3, PTX4, PUS10, RAB12, RAB33B, RAB39A, RAP2C, RASGEF1B, RASGRP3, RBBP8, RBM43, REEP3, RGL1, RICTOR, RIGI, RIN2, RMI2, RNF138, RNF213, RNFT1, ROCK2, RP2, RPA4, RSAD2, RSPH9, RTL5, RTP4, RUBCN, RUFY4, SAMD4A, SAMD9, SAMD9L, SASH1, SAT1, SATB2, SBF2, SCARB2, SCML2, SCN9A, SCUBE2, SDC3, SEPTIN4, SERPING1, SERPINI2, SESTD1, SHFL, SHISA5, SHOX2, SIDT2, SIGLEC1, SIGLEC11, SIGLEC12, SIGLEC16, SIPA1L2, SIRPD, SKIL, SLC12A8, SLC1A3, SLC22A15, SLC22A4, SLC26A8, SLC27A3, SLC30A1, SLC3A1, SLC8A2, SLFN11, SLFN12, SLFN5, SMCHD1, SMTNL1, SNTB1, SOBP, SOCS1, SOCS3, SORT1, SP100, SP110, SP140, SPATA13, SPATA32, SPATS2L, SPDYA, SPESP1, SPOPL, SPTLC2, SRGAP2, SRGAP2B, SRGAP2C, STAC3, STARD4, STAT1, STAT2, STK3, STX11, STX17, SYNJ1, SYNPO2, TAFA2, TANC1, TANK, TAP1, TAP2, TAS2R60, TASL, TBC1D3D, TBC1D8, TCF7L2, TCN1, TCN2, TDRD7, TENT5A, TET2, TFEC, TIFA, TIMM10, TLR7, TMEM123, TMEM140, TMEM144, TMEM150B, TMEM252, TMEM255A, TMEM268, TMEM51, TMOD2, TMPPE, TMT1B, TNFAIP6, TNFSF10, TNFSF13B, TNFSF15, TOR1B, TRAFD1, TRANK1, TREML4, TRIB2, TRIM14, TRIM22, TRIM25, TRIM38, TRIM5, TRIM6, TRIM69, TRPV4, TSSK4, TTC21A, TUFT1, TXLNB, TYMP, UBE2L6, UBQLNL, UNC5A, UNC93B1, USP18, USP25, UTRN, VRK2, VSIG10L, VWA3B, WARS1, WASHC4, WDFY1, WDFY3, WSB1, XAF1, XRN1, ZBP1, ZC3HAV1, ZCCHC2, ZFYVE16, ZFYVE26, ZNF107, ZNF117, ZNF200, ZNF322, ZNF438, ZNF484, ZNF496, ZNF684, ZNF703, ZNF81, ZNFX1, ZNG1B

Column: JMV-95-0-s001.xlsx-Table_S2-Unnamed_25
Caption: from patients with COVID‐19, published between December 2019 and January 2021 (Supporting Information: Table **Si**)  Supporting information  Click here for additional data file
Genes (123): ADAMTS14, AQP10, ATP5MK, BEX2, BFSP1, BFSP2, BSPRY, BTBD17, C19orf84, C20orf204, CABP5, CACNA1F, CACNA1I, CADM1, CAMP, CBR3, CCL3, CCNB1, CCNB2, CCR10, CD70, CDC20, CDC45, CDK1, CDKN2A, CDR2L, CEP55, CFH, CLEC1B, CMTM5, CPNE7, DLGAP5, DTL, ENKUR, ESPL1, EVA1C, FAM167B, FBXO4, FERMT2, FOXM1, GINS2, GMNN, GSC, GZMH, H2BC17, HMGB3, HMMR, HSPB6, IGLL5, INKA1, ITGB4, JCHAIN, KCNN3, KIF11, KRT2, LAIR2, LEP, MAD2L1, MAOB, MELK, MND1, MRPL39, MRPL47, MRPL51, MSC, MYBL2, MYL6B, MZB1, NCAPG, NDUFA1, NDUFS5, NEFM, NEK2, NEXMIF, NKX3-1, NME1, NPM2, NUF2, PBK, PCSK1N, PDE2A, PHLDA3, PIF1, PKMYT1, PLA2G2C, PM20D1, POMC, PTGES, PTPRN, PTTG1, RECQL4, RNF208, RPH3A, RPL26L1, RPL34, RPL36AL, RPS23, RSPO4, SAXO5, SDC1, SEPTIN3, SERPINI1, SGPP2, SMIM30, SNRPD2, SNRPG, SPC25, TGFB1I1, TIPIN, TMEM44, TNFRSF13B, TNFRSF4, TNNC2, TRIP13, TSHZ2, TXNDC5, UBE2T, UCHL1, UQCRB, WDR86, ZBTB32, ZNF582, ZWINT

Column: JMV-95-0-s001.xlsx-Table_S2-Unnamed_26
Caption: from patients with COVID‐19, published between December 2019 and January 2021 (Supporting Information: Table **Si**)  Supporting information  Click here for additional data file
Genes (290): A1BG, ABHD12B, ABTB2, ACOD1, ADAM32, ADAMTS5, ADCY10, ADRB1, AFF1, AK7, ALOX15, ANKRD22, ANO5, AP1AR, ARHGAP29, ARHGEF26, ARHGEF38, ATF3, ATP7B, ATP8B1, BATF2, BICC1, BMP3, BNIP5, BTBD3, C16orf96, C1QA, C1QC, C4BPA, CACNA1C, CACNA1D, CACNA1E, CACNA2D3, CACNG6, CALCB, CAPNS2, CASP5, CCL8, CCN2, CD163L1, CD209, CD274, CDK15, CDKN2B, CECR2, CFAP97D1, CHRNA7, CLEC1A, CLEC6A, CMPK2, CNTNAP3, COL8A2, CORIN, CPEB2, CPNE8, CSMD1, CTSV, CUX2, CXCL10, CXCL9, CYP24A1, CYP46A1, CYYR1, DCAF4L1, DDX60L, DEPDC4, DISC1, DLC1, DLG2, DNAH11, DNAH7, DOCK4, DPY19L2, DRC3, DSC2, DSP, DUOX2, DYNC1I1, EIF2AK2, ELF3, ELFN1, ENAH, ERBB3, ERVH48-1, ETFBKMT, ETV7, EXOC3L1, FAM124B, FAM151B, FBLN2, FCGR1A, FFAR3, FGD6, FGF11, FGF13, FGFR2, FHIP1A, FIBCD1, FMN1, FMNL2, FRRS1, FTCDNL1, GAB1, GABRR2, GBP5, GBP6, GBP7, GCSAML, GPC3, GPM6B, GPR20, GPR75, GPR83, GPR85, GRID1, GRIN3A, GSDMC, HERC5, HESX1, HGF, HORMAD1, HOXA5, HRK, HSF2BP, IDO1, IDO2, IFI44, IFI44L, IFI6, IFIT1, IFIT2, IFIT3, IFIT5, IFT56, IKZF2, IL15, IL23R, IL27, IL31RA, IL34, IRAK1BP1, ISG15, ITGB8, JAG1, KCNJ10, KCNJ2, KIAA0825, KIAA1217, KIAA1958, KLHDC7A, LAMP3, LMLN, LOC102723475, LRRC26, MAK, MAP1B, MAPK10, MATR3, MECOM, MED12L, MEIS2, MGAM2, MIA, MISFA, MITF, MRTFB, MSR1, MTUS1, MX1, MYH15, NBEA, NEDD4, NEK5, NFXL1, NID1, NOTCH2NLA, NRCAM, NRG1, NRIP2, NRP1, NRP2, NTRK2, NXNL2, OAS3, OPHN1, OR52K2, OTOA, P2RY14, PAPSS2, PARP14, PCDH9, PDCD1LG2, PDE7B, PFKFB2, PGBD5, PHEX, PHLDB2, PLAGL1, PLEKHH2, PLGLB2, PLSCR1, PLSCR2, PNMA5, POU5F2, PPP2R3A, PRDM5, PRDM7, PRICKLE1, PRKCG, PRLR, PROM1, PRSS33, PRSS41, PTPRD, PTX4, PXDN, QRFP, RAB39A, RANBP17, RGPD5, RIGI, ROBO1, RPA4, RPL3L, RSAD2, RSPH9, SAG, SAMD4A, SASH1, SATB2, SCARA5, SCUBE2, SDC3, SEMA6B, SEPTIN4, SERPING1, SERPINI2, SHANK1, SHC3, SHOX2, SIGLEC1, SIGLEC8, SKIDA1, SKIL, SLC18A1, SLC4A10, SLC7A3, SMOC1, SOCS6, SOX6, SPATA32, SPDYE4, SPMIP5, SRGAP2B, STK3, STPG4, SYCP2L, SYN3, TAFA2, TCF7L2, TEAD3, TENM4, TET2, TFCP2L1, TGFB2, TMEM132A, TMEM144, TMEM252, TMTC3, TNFAIP6, TNFSF15, TOM1L1, TREML4, TRIM34, TRIM6, TTC24, VASH2, VWA3B, WDFY3, WDR49, ZCWPW2, ZDBF2, ZFHX3, ZNF280C, ZNF460, ZNF462, ZNF546, ZNF66, ZNF674, ZNF680

Column: JMV-95-0-s001.xlsx-Table_S2-Unnamed_28
Caption: from patients with COVID‐19, published between December 2019 and January 2021 (Supporting Information: Table **Si**)  Supporting information  Click here for additional data file
Genes (441): ABCB10, ABCB6, ABHD17B, ACOX3, ACSL1, ADAM15, ADAM17, ADAM8, ADAM9, ADD2, ADGRG3, ADRA2A, AGPAT2, AHSP, ALOX5, ALOX5AP, ALPL, AMPD3, ANAPC1, ANK1, APOBEC3F, AQP1, ARAP3, ARG1, ARID3A, ARL5A, ARL6IP1, ARL8A, ARL8B, ARLN, ASH1L, ASNS, ATAT1, ATP6AP2, ATP6V0D1, ATP6V1H, ATP8B4, AZU1, BASP1, BCAM, BMX, BPGM, BPI, BRCC3, BRF1, BRI3BP, BST1, C9orf40, CA1, CA3, CA4, CALML5, CAMKK2, CAMP, CANX, CAT, CCDC43, CCNDBP1, CCPG1, CD163, CD177, CD37, CD55, CD59, CD63, CD69, CD93, CDAN1, CDC50A, CDK17, CEACAM1, CEACAM3, CEACAM8, CEBPE, CEP131, CERT1, CFP, CHI3L1, CLEC12A, CLEC4D, CLEC4E, CLEC5A, CLIC2, CMTM7, CNIH4, CNRIP1, CPNE1, CPNE3, CPOX, CR1, CREBBP, CRELD2, CRISPLD2, CSF2RA, CSTA, CTBS, CTSG, CXCR1, CYB561D2, CYP4F3, DAD1, DCAF8, DCUN1D1, DDAH1, DDI2, DEFA1, DEFA3, DEGS1, DHCR7, DIAPH2, DNAJA4, DNAJB4, DNAJC3, DOP1B, DSN1, DUT, DYSF, EDEM3, EIF4ENIF1, ELOVL1, EMC4, EMP3, ENTPD1, EPB42, EPHX1, ERG28, ERLIN1, ETV6, EXOC6, EXTL3, FAH, FAM20B, FANCI, FBLN5, FBXO22, FBXO41, FBXO7, FCAR, FCGR1A, FCGR3B, FDFT1, FHL3, FIBIN, FKBP2, FLNC, FPR1, FPR2, GAB1, GABARAPL2, GALNS, GALNT10, GAS7, GBE1, GCA, GCLC, GGH, GM2A, GMEB1, GNG10, GNS, GOLT1B, GPAT4, GRN, GSTM3, H3C14, H6PD, HAGH, HAT1, HAX1, HBA1, HBB, HBD, HBE1, HBM, HBZ, HDHD3, HECTD4, HELZ2, HINT3, HIP1, HK2, HK3, HM13, HMBS, HMGN5, HSPA13, HSPA4L, ICAM1, IDI1, IER3IP1, IFITM1, IFNAR2, IGF2R, IGSF6, IL18, IL1R2, IMPA2, IPO8, KBTBD11, KCTD9, KDM2A, KDM5C, KEAP1, KIDINS220, KIF15, KMT5C, LACTB2, LAMP1, LAMP2, LCN2, LDLR, LILRA2, LILRA5, LNPK, LOC102725035, LPCAT3, LRG1, LRMDA, LRP1B, LTA4H, LTB4R, LUC7L3, LZTFL1, MANBA, MAP1A, MARCKS, MARS2, MCMBP, MED12, METTL21A, MFN1, MGAM, MGAT5, MLKL, MMGT1, MMP25, MMP8, MMP9, MOB1B, MOSPD2, MPO, MRRF, MTMR10, MYADM, MYH10, MYL4, MZB1, NAMPT, NCAPG, NCAPH, NCF2, NCF4, NDC80, NFRKB, NFX1, NIPSNAP3A, NKRF, NLRC4, NLRP1, NME7, NMNAT1, NPC2, NQO2, NT5C2, NTAN1, NUMBL, OLFM4, OLFML2A, OLR1, ORAI2, OSBPL2, OSBPL9, OTULINL, OVCA2, PADI2, PC, PCBD1, PCMTD1, PDGFC, PDXP, PFKFB2, PGD, PHF10, PHPT1, PIGK, PIK3CA, PKLR, PLAUR, PLBD1, PLCL1, PLD1, PLOD1, PLSCR1, PLTP, POLE3, POLR3E, POR, PPCDC, PPM1M, PPP1R14B, PPP2CA, PPP2R1B, PRDX2, PRTN3, PSAP, PSAT1, PSMB5, PTP4A3, PTX3, QPCT, QSOX1, QTMAN, RAB24, RAB26, RAB31, RAB33B, RAB3D, RAB43, RAB6D, RANBP6, RAPGEF6, RBFOX1, RBM24, RER1, RETN, RFT1, RHAG, RNF114, RNF123, RNF126, RNF31, RNPEP, RRM1, RTN3, S100A11, S100P, SEC14L4, SEC63, SELENBP1, SELENOT, SERPINA5, SERPINB10, SFT2D1, SIGLEC14, SIGLEC5, SLC14A1, SLC15A4, SLC16A3, SLC17A5, SLC1A5, SLC25A10, SLC26A6, SLC27A2, SLC2A1, SLC2A5, SLC30A7, SLC35A1, SLC35A2, SLC35A5, SLC38A10, SLC39A11, SLC45A1, SLC4A1, SLC7A5, SLFN11, SLPI, SMAP2, SMC2, SMC4, SORL1, SOWAHD, SPAG1, SPCS2, SPG21, SPTA1, SPTB, SPTLC2, STMN1, STMN2, STT3A, STT3B, STX3, SUCNR1, SUGP1, SUMF1, SURF4, SYNGR1, SYVN1, TALDO1, TCIRG1, TCN1, TDRD7, TFRC, TGM2, TIMP2, TLR8, TM9SF1, TMCC2, TMCO1, TMED2, TMEM167A, TMEM167B, TMEM175, TMEM179B, TMEM256, TMEM50B, TMEM87A, TMOD1, TNS1, TOGARAM2, TOP2A, TOR1B, TRAF7, TRAPPC2, TRIP13, TSPAN14, TSPAN33, TSPAN9, TSPO, TTYH3, TXNDC5, UBAC2, UBE2F, UBE2H, UBR5, UROS, USF1, USP19, USP3, UTS2, VMA21, VNN1, VSTM1, WASF3, WDFY3, WDR26, WDR48, WIPI2, ZDHHC13, ZDHHC20, ZFYVE26
